Gene lists read by software from the paper's tables and supplementary files (Rummagene). Names were converted to human gene symbols, whatever the organism studied; row order is not kept.

Genes (15): ALKBH8, CACNB2, CES5A, DCP1B, FSIP2, LRR1, MPV17, NEU1, NMUR2, OR12D2, OR52P1, PCDHA4, PSMA7, ZNF654, ZNF831
Column: v1.xml-Table_5-Gene_Symbol

Paper: PMC12182994
